Paper: PMC10334520
Gene lists read by software from the paper's tables and supplementary files (Rummagene). Names were converted to human gene symbols, whatever the organism studied; row order is not kept.

Column: 12916_2023_2916_MOESM3_ESM.xlsx-STRATEGY3_corr_manual_patterns-Unnamed_0
Caption: phytocannabinoids in the fetal testis, we performed 3’ BRB-seq experiments on RNA extracted from 8–**1**  Additional file 3: Table 1. List of DEGs after CBD and/or THC treatments
Genes (178): ABRAXAS1, ACAT2, ACLY, ACP2, ACTA2, ACTB, ACTN1, AKR1A1, ALAS1, APOBEC3D, ARL1, ASAH1, ATF4, BIRC5, BRI3, BST1, C10orf88, C12orf76, C8orf33, CD68, CDCA5, CDH7, CETN2, CHPT1, CLSPN, CNKSR3, CNTN4, COG4, CPED1, CPSF6, CTSD, CXCL8, CYBA, CYP17A1, DACT1, DCLRE1C, DDAH2, DDIT3, DHCR7, DHRS3, DSC2, EBP, EDIL3, EGR1, EIF1, ELOVL6, ENC1, ENOX2, EPHX2, ERG28, ESRP1, EVI2A, EXOSC8, EXTL2, FADS2, FAM110B, FANCD2, FATE1, FBXO5, FDFT1, FDPS, FNIP1, FTH1, FTL, GARS1, GINS3, GJA4, GM2A, GPATCH4, GPC3, GPM6B, GPNMB, H4C3, HADH, HBE1, HERPUD1, HMGCR, HMGCS1, HNRNPL, HYAL2, IDI1, IFI30, IGFBP7, INSL3, ITGB3, ITLN1, KHNYN, KIAA1217, LDLR, LGALS3, LPIN1, MAP4K4, MAPK8IP1, MATN2, MIIP, MSMO1, MT1E, MT1F, MT1G, MT1X, MTA2, MTHFD2, MVD, NAA60, NAP1L3, NEDD9, NEK6, NFIA, NSDHL, NUPR1, OLFML3, PABPC4, PARP9, PCLAF, PDE5A, PDGFC, PLIN2, POP7, PPP2CA, PRR13, PRRX1, RBP7, RGL2, RGS5, RNF141, RPN1, RRAGC, RRM2, S100A13, SAMD8, SC5D, SCD, SLC1A5, SLC25A20, SLC2A3, SLC30A1, SLC38A1, SLC39A10, SLC41A1, SNX30, SPC24, SPG21, SPINK2, SQLE, SQSTM1, SRXN1, STARD4, STK17B, STXBP5, SYNPO, SYT14, TDO2, TGOLN2, TM7SF2, TMEM97, TMEM98, TRIM2, TRIM35, TSHZ1, TSPAN7, TUBA1A, TXNIP, TXNRD1, UTP4, VEGFB, VPS26B, VPS50, WFDC1, ZBED11, ZBED5, ZFC3H1, ZNF106, ZNF239, ZNF30, ZNF337, ZNF626, ZNF682, ZNF709
